Paper: PMC10616472
Source: Rummagene, which extracts columns of genes from supplementary tables. Genes are given as human symbols even where the study used another organism, and not in the table's order.

Column: sfad085.nxml--Mediator_studied
Caption: Yet, rather few studies clarified effects of CKD on cardiac remodeling on mechanistic level. **Table 3**  Mediators studied in animal models for their role in cardiac outcomes in CKDAng IIACEβ1-ARMRIL-6TLR4NOD1FGF23KlothoISPCSmTOR
Genes (7): FGF23, IL6, CNTN3, TLR4, ACE, NR3C2, NOD1
